Paper: PMC12059164
Source: Rummagene, which extracts columns of genes from supplementary tables. Genes are given as human symbols even where the study used another organism, and not in the table's order.

Column: 41467_2025_59651_MOESM1_ESM.pdf-2-β-ACTIN
Genes (6): BGLAP CD86 IL6 MRC1 RUNX2 SPP1
